Gene lists read by software from the paper's tables and supplementary files (Rummagene). Names were converted to human gene symbols, whatever the organism studied; row order is not kept.

Genes (945): SULF1 ZBED5 ATPSCKMT CYB5R3 GPER1 EFNA4 HPSE RARS1 GBP3 EIF3E PGAP4 SFRP1 VPS25 STEEP1 TPD52L1 ZNF737 RBM43 WNT9B ZNF563 ACTR5 CPT2 SLC16A3 NIBAN1 ETV2 IFT70A ZNF816 CAVIN3 RPGRIP1 NIPSNAP3A SPRYD4 DOCK5 CERT1 CDKN1B RBMX2 P3H2 ZNF90 DHH MT1M SDC2 STAG3 MT1E WDCP CCDC40 AKR1C1 SND1 EFNA1 NSUN6 DOLK SLC24A1 ZNF257 MFAP4 TPRKB SCFD2 HMGN5 PSMC2 CCDC68 ZKSCAN8 DDR2 MMP28 WDR53 GPALPP1 RTL8C RAB30 HLA-DRA TMEM117 PSPN RTKN ARL15 RPLP2 SSC4D ACAA2 CHEK1 BPNT1 ITGA10 NOVA1 IDH2 MT-ND4 ADCY9 PRKG1 ADPRM HTRA1 NAIP FIP1L1 SLC47A1 STK32B RAB4B POF1B DHFR2 ARHGEF28 POLR3B NTHL1 ANO6 RNF112 C19orf44 TUBD1 LRRC37A3 NOTCH1 IGFBP5 ENTPD1 ARSK SLC26A6 UBE3D DNAAF4 ENG ALCAM IRF2 MYLK4 SRGAP3 C14orf93 SLC2A11 MED11 STXBP2 NDUFB6 BTG2 GIN1 PAX8 CRIP1 JAG2 CLEC14A SYP BGN MEDAG ABHD4 DDX10 LRRC4 TIMP1 DUSP6 SCD NSUN7 RBM34 ZBTB39 CEP68 OGFOD2 N4BP3 MYMX ANKAR GPKOW TIGD2 MED18 HIF1AN PTPN6 SPRYD3 LPAR6 NHSL2 CAMK1D PCDH12 DEPP1 RGL3 TNFRSF21 SLC16A5 GABPB2 GCAT COPG1 AIMP2 GPRASP3 CBR4 ADRB2 SUN2 HSD17B12 NUBP1 ALDH1B1 ITIH5 HNRNPA1L3 GM2A UQCRHL GIMAP5 LIPC SPRY3 ZFP36L2 FGF13 HDAC2 SCX SPTLC3 WIPI1 FAM174B ART4 CD2BP2 TSC22D3 COG4 KIF26B RPL9 RAD51B TXNRD2 MAP10 FAM124B PDE7B ACP6 SEC22A ZC4H2 FANCM DHX57 NDUFS1 NOL4L FBXO32 FASTKD1 ZC2HC1C SHLD1 PRORP SPRY1 PLCB1 WNT9A DIXDC1 LXN THNSL1 RASGRF2 FUT8 POMZP3 USP35 ZNF155 GDF6 SMS SLC29A1 THBD GPRASP2 RPAP2 GAS6 IL7 FGFR1 SMAD1 NACA2 TMEM45A HLA-DQB1 HEATR6 NES CRIP2 XRCC1 H2BC5 KNTC1 CBX1 GBP4 TMSB15B ST8SIA4 DCAF7 MMADHC CSTF2T LRIG1 ARMCX5 L2HGDH HENMT1 PSORS1C1 ZNF691 DPH5 PIGU MRPL13 ZNF135 FLRT3 MCF2L SCN1B ACR UEVLD SEMA3B KCNN3 PRKAB2 NRP2 LIMD2 CNFN SLC39A6 ARMC7 FOS ADAMTS15 TRIM38 PAIP2B MOV10 RUNX1T1 KARS1 CCDC30 GNG11 NAIF1 ACKR2 TERF2 RPL27 SLC22A5 TEX30 STK33 SERPING1 RPS20 LMBR1 ZNF324 LAPTM5 FZD10 ANGPTL2 RND3 PAN2 TRAF3IP2 ZMYM1 DHX34 TSPAN2 GABARAPL1 BRF2 UBTD1 DZIP1 KIT MYLK2 DUSP18 NAP1L3 PTGIS ZNF526 ABCF3 DNAAF11 TCTN3 RPS21 ATM WWTR1 SLC43A1 ADHFE1 INAFM1 PGF ZC3H8 ZSWIM3 SCN3B THBS4 APOL3 PACS1 LACTB2 F11R RAB1A ESAM CCL4 EXOSC1 HMGB3 FKBPL CFAP46 DGCR6 SLF1 ZNF573 COL4A5 RPL23 SRRM3 MYCT1 ACSL1 DCUN1D2 ZNF571 RIMS1 ZNF268 NAT10 HLA-DMB HS3ST1 ACSF2 LMBR1L PLEKHO2 ZNF696 GALNT10 RPA1 ALDH2 ASF1A CRTAC1 PMEPA1 MSMP TET1 KLHL22 GFI1B KLHDC1 FN3K GJA4 RIDA WDR73 C6orf141 MCTS1 HSPBP1 JRK ZNF484 ARVCF ITGA9 PAPSS1 ANKRD36B ZNF92 PPA2 LRP2BP ZNF483 MT-ND6 ADAM19 LNX2 MAP4K2 LIPT1 ADAMTSL2 SH3BP4 EFCAB11 SLC26A2 EHD2 IK OAS1 NPHP1 ACSM2B ARL4D GFOD1 RLN2 OCIAD2 C20orf204 SMC6 RPL23A RADIL MMP2 LRRC34 BTBD9 ARHGAP4 GEMIN2 SLC38A6 VIP ACAD10 FKBP1B SULT1C4 RTN4IP1 CARD6 KCTD9 S100P SAP130 LAMP3 MT2A CNNM3 CCNJL TENM3 MR1 EPHB1 TTN NLRC3 ZNF718 USP53 PDCL MGP RPL38 AASS CH25H ALDH16A1 MCM8 USP45 ZBTB45 HOXA4 TMEM204 PPIH RNFT2 LONRF3 SMCO3 EXOC3L1 TAC3 CHRNE THSD1 RRS1 ZBTB37 PDZD4 VWA5A HLA-DMA LNX1 ST8SIA6 L1CAM LOX SC5D PROS1 DIRAS3 HS3ST2 MRPL30 PIGM METTL17 NMNAT1 GALNT13 PLPP2 MRFAP1L1 RSPH3 FAM110D MAP1S KCND3 GABRE COL23A1 EDN1 ADGRA1 HTR2B SLC6A6 GFM1 ZNF792 ABHD15 OSBP2 TULP3 PABPC1 MORN4 FHL3 ZNF19 DYNC2LI1 SHROOM2 NUDT6 PTX3 ZFP36 PDE4D SCO1 JPH4 UBAP1L MSH2 SEC14L2 DDI2 TES TNS1 PCDH17 ZNF480 DLK2 VIPAS39 ZRANB3 NID1 SMYD3 FMO4 A2M NAP1L1 COPS4 CEACAM7 ZNF180 CRYZ PEX7 KIAA1671 ABCG1 GGT5 ABCD1 SLC41A3 MMRN1 ARHGDIB ZNF347 TMT1A MANSC1 TFF3 TSPAN13 ZNF606 ANXA1 TMOD2 MBP MLH1 ITGB4 LSMEM1 SIPA1L2 RPL37A ID1 CNN2 PCDHB15 NDUFAF4 FXYD5 CCL3 MLPH PTGDS FKBP1C CDH23 KBTBD4 MT-ND2 QNG1 COLEC11 SNAI1 CYTL1 PDPN ARHGAP18 SEMA3E HCLS1 GUF1 KNOP1 LEF1 EIF3M HLA-G PDHB TMEM69 MAGEH1 SCGB2A2 DEGS2 PLS3 TIMP4 HLA-DRB1 ANXA2R VCAN CUBN MT1F SEC13 NPNT F2RL3 ZNF587 DNASE1L3 CCL28 ODAD3 MIER2 WRAP53 MAOB GINS4 IFT122 GIMAP6 GRPEL2 PRKAR2B CHRDL1 DBF4B ERAP2 GIMAP8 RPL7 TIE1 TESK2 BCL6B LMLN CUTC TIMM9 APBA1 RNF122 GRAP DPEP2 ITM2A METTL27 CCL21 ELN CHST15 ARL3 ZNF555 MAP6 DNAJC17 PRPF6 GOLGA7 KLHL26 MRPS31 CYP39A1 MT1X MCUB NDRG4 LEPR AVPR2 RAB9B GEMIN4 PDLIM7 RNASE1 RPS11 ARG2 H4C11 HRH1 MYO1B NRP1 EFEMP1 KCNN2 PLPP3 PMPCB KLHL20 ARL17A C4orf33 CCRL2 ADAMTS7 ZNF541 NOMO3 CYP2U1 GRK5 NANOS3 MRPS18A DDO IPO13 EIF2A DTNB TSKU EVA1A PLXDC2 SGCD TXNIP MFAP2 CDK1 PSMA4 ZSCAN12 ATXN7L1 GCC2 DNASE1 PCDHB5 TRIM56 PRKD2 EMCN MISO1 ZNF883 ARRDC2 AQP1 ADSS1 SCLY ZIC2 SPSB1 GBP2 EXTL2 ASPSCR1 MICAL1 FERRY3 JAM3 PCTP PRIM1 FBLN7 FAR2 DYNLT5 CDH26 AKR1C3 PCYOX1 POSTN MTMR1 RPS16 LRRCC1 APCDD1 TLR3 DRC11 NNAT GIMAP1 ANOS1 RPL27A SLC25A37 DBT CIPC ATG4C CFAP44 BRICD5 CDH5 CPAMD8 TM4SF18 PKP1 AMT GCNT1 NEIL1 TLR1 GTF2F2 GOLGA6L4 BTD TGDS GIMAP2 SV2B ZCCHC18 RARRES1 RNPC3 INPP4B AHNAK2 SHTN1 ZNF227 DLGAP2 RPL13A SCARA3 GIMAP4 ECD HARBI1 FSCN1 ACSS1 ZNF676 ALPK1 TFF1 TTLL7 MAST4 PPL EMP1 SMAD9 EFNA5 ADAMTS6 ASS1 GPR85 CD58 AKR1E2 ALPK3 BTBD8 NBEAL1 SIRAL2 ZNF74 RPSA CDKL1 PLVAP GBGT1 CEP162 DDIT4 SERINC2 KRT27 FBXO36 MCCC2 MTUS1 MAP2K6 ZNF880 CNIH1 ITSN2 TIRAP ISLR2 EPB41 GIMAP7 DNAJC15 FKBP3 KRT19 KCTD1 CDKL3 NPTXR FAM110A SGIP1 ARL4A ATXN3 SERPINE1 GYS1 GCDH RAB3C A1BG MASTL BTBD19 ATP6V1E1 DNAJA3 CFAP54 UQCRC2 ASH2L C1GALT1C1 CRY2 EMP3 CBX2 GDPD1 RNF152 SOX18 OMA1 EPHB2 CHMP4C SVBP BEX2 TMEM255B MFSD1 C14orf132 ATP13A2 TMEM35A MT-CO3 GPR4 GPR146 PDXDC1 BBS12 TPT1 TNK1 GSG1L FMNL3 CDCA4 EEF1AKMT4 AARS2 ARL17B YAE1 SLC2A3 PGPEP1 CHST12 MED27 DECR1 METAP1 TRMT1L PCGF1 DOCK7 PCDHB7 HSPBAP1 ELP4 RCAN3 NCBP1 OLFML1 FBXO3 ZFP30 CTNNA1 ZNF441 HID1 MCAT HMOX2 ST3GAL6 MIPOL1 MAP2K7 ZSCAN16 INVS GMEB1 CARD11 PABPC5 FMO5 APBA2 PREP GDF3 SPOCK2 APOC1 SHROOM4 PAQR8 HOXA6 TCEANC2 CRADD ALG1 TDRKH COL8A1 NCAM1 AAR2 FRMD4B SUGP1 ABCA4 POLA1 FGR DPYD ARHGEF3 INPP5D BCAS3 ESF1 UBOX5 MMP14 ZNF627 ZC3H10 TAS2R4 EID2B PALMD IFI16 IGSF3 ENDOD1 XAB2 TNK2 CD14 PYM1 SDCCAG8 SELL RPL36A BLMH PDPR ARAP3 TNIK HGF SCG3 ZNF417 PCDHB10 SLC12A6 NOP53 ZKSCAN2 RPL31 NCOR2 KIZ UMPS SOX7 ANO7 AKAP10 UQCRB PGM2L1 ADA2 NOP9 SLCO2A1 CDH13 CRHBP ARHGEF40 LRRC69 ZBED8L LYPD5 KCTD11 POC5 SULT1C2 TEP1 RNF25 LIMD1 ASAH2B EFCAB13 GREM1 SAMD9 POLR2B MRFAP1 ANKRD55 RMI1 C17orf67 GHDC ZNF16 IL1RAP ELP3 KLHDC10 HS2ST1 GPHRB TIGD7 FRY ARHGAP6 OSR1 CES4A LARP7
Column: 41467_2025_64981_MOESM3_ESM.xlsx-upregulated-Supplementary_Data_1_Up_and_down_regulated_genes_by_LN_metastasis_in_different_clusters_DEGs_were_identified_using_the_Wilcoxon_Rank_Sum_test

Genes (1213): COX5B NRDE2 AGBL3 HMGCR SKIC3 ASS1 ZNF879 C19orf73 GTPBP10 APBA1 OMA1 ERV3-1 ZFP14 A2M DDIT4 HR RPL27A PAXIP1 CYP4F12 RABGAP1L SGIP1 CERT1 NPW NOMO3 RGS12 NCBP1 ZNF302 CYTL1 POF1B GIMAP7 CHAF1B PDLIM7 ZNF441 RIMS1 PLXNB1 CDKN1B PCLO CCNB1 EVI5 SLC12A6 SLC23A2 VIRMA ALG9 LDLRAD4 C1QTNF3 TTC13 MYLK4 RFC1 KIAA1671 MGME1 CKB MRPS18A DTWD2 DDX11 NNAT HSPB1 SERPINE1 STPG1 TSPAN1 CYB5R3 ADAMTSL2 NLRP1 SPACA9 DLGAP2 FGR MVD SRD5A1 NFX1 CMKLR2 ORC5 GINS3 ZNF608 WDR75 SNED1 FBLN7 RBM43 PKHD1L1 EARS2 CLIC3 ELP3 BRD3OS MRPL21 ERCC4 FOS EML1 CNIH1 TTBK2 ZNF501 KIAA0825 CSTF2T GFI1B MIPOL1 SPA17 TLE4 OCIAD2 H2BC5 PEX1 LNPEP SLC25A37 EFCAB11 PBLD ZNF808 SYNE3 PDE4DIP CEP126 ZNF471 TMEM132B LEPR ISLR2 GTF2E1 GREM1 NRROS TOGARAM1 SLC35G1 MYO5A TBC1D8B ABHD18 TBXA2R ZNF792 BHMT PUS7L ATP2A3 PRIM2 BRCC3 APOC1 METTL17 SDCCAG8 COMMD8 SECISBP2L TGM2 ART4 PSPH CDKAL1 KLF12 SACS NIPSNAP3A PALB2 RPL31 OSBPL6 LCN6 ODAD3 CALCRL SRFBP1 FKRP KLHL28 ZNF571 STAG3 MLPH CCL3 MOB3B C19orf44 SETD6 ARSG PTPRG SSC4D HOXB3 HGF GLMN OSBPL8 SMARCE1 TIMM9 PRMT2IP FN1 LNX2 PDGFB FERRY3 PLS3 CD34 ZNF682 TGFBI ASXL3 MIGA1 DPH6 LIPC ST3GAL6 METTL18 CASP8AP2 MBTPS2 SKAP2 CEACAM21 AASDH MTUS1 MSMO1 TMEM67 SPECC1L CHAMP1 ZNF37A GBP2 RPLP2 AKR1C3 CCDC110 DPH5 KCNN3 IGFBP5 GEMIN6 HIF1AN RIPK3 TRMT10B ANKRD36C ITGA1 CLEC14A ALPK1 BRAP ZNF43 SULT1C2 CRADD UEVLD CCDC141 TANGO6 TIMP1 CCL4L2 SULT1C4 OBI1 PLCB1 DDO RFC4 WASF3 OXSM RANBP6 MPHOSPH9 LIAS PTGDS HIPK2 CLCN6 BIK INAFM1 ATRIP DOCK6 CD109 SGSM1 CTSH SINHCAF FAM120B EZH1 RGL3 TBX19 CALY ARAP3 CCL4 FAM174B TMEM260 YAE1 MAK16 ZC3H10 FKBP1B ZNF638 ELOVL1 SH3BP4 NPNT CYREN ARHGDIB CYP46A1 FGFR1 ZNF708 GPR137C AASDHPPT DDI2 JUN MINPP1 PHF3 RIMOC1 MAGEH1 ZNF169 ZNF704 ZMAT1 MAP7D3 ENKUR PIK3R3 GTF2H5 KIF6 ZNF541 ZBED8L CPLANE1 PGBD2 GBP3 EGR1 CHRNE DIRAS3 THBD BTG2 CYB561D1 COX17 FKBP15 CAND2 TTC31 ORC3 ZBTB40 NME5 CCDC146 SKIC8 ZNF507 TTN HIRA PDLIM3 PDCD2L ZNF283 CDH13 NCKIPSD MAP4K5 ENC1 CRAMP1 GPATCH11 NSD1 ADAMTS7 NSL1 PDPR EML3 DOCK7 ZNF486 NAP1L3 S100A4 MOCS3 ERICH1 ARMC7 ZNF483 RPS20 ZNF585B HMGN5 ZYG11B KRT222 DYNLRB2 KNSTRN MBNL1 FER ZC3H8 ZNF718 CDKN2AIP CDKN2C PTER ENTPD1 NOL8 SMARCD3 MCEE ZNF646 VPS13A BRCA1 C1GALT1C1 CDKL3 ABHD1 SHTN1 INTS9 BMPR2 KRT27 CDH23 ITGA3 ZNF525 ZSCAN26 ZNF391 PTBP2 FRG1 AMOT ZNF540 PCYT1A WDR53 EFCAB7 ZNF552 FRY CDK1 TNFRSF21 CEP44 SIRAL2 RBP7 PHAF1 HOXB2 TBCK LYPLAL1 NSUN3 NDUFS1 DIS3 HS2ST1 INTS2 MTRES1 ZNF527 ANKRD49 ABI3 ZNF468 ZNF770 GPSM2 NHLRC2 HECW2 C1orf162 CWC22 ANO1 RTTN MFAP2 ARSK ODF2L PALLD SDCBP2 MRPS14 NSUN6 PCDH1 FIP1L1 SUN2 PHLPP1 ATF7IP PABIR3 WDR5B FSIP1 HEG1 ZNF575 BGN KDM1B CHST15 SORT1 RGS1 AGL PTP4A3 SMAD5 ADPRM MEF2C ZNF883 KCND3 GDF7 ZNF780B BCAS3 IK C11orf24 RPL38 ITFG2 N4BP3 ETFBKMT ZSCAN30 ZNF136 PACRGL DHCR24 DYNC2H1 IGF1 KIAA1143 LRRK2 BICD1 ERMAP MBIP RPAP2 ACYP1 PEX12 FMO4 UBLCP1 ZFP90 SMCO3 ALDH5A1 CCDC30 TDRKH NCAM1 MPDZ DPCD ZBTB38 SHLD1 TMEM164 PXMP4 ZNF605 CSNK1G1 MMAA ZNF17 CEP162 ZNF69 RCSD1 QSER1 SLFN12 SMC6 GIMAP5 CEP78 NHERF2 L3MBTL3 KAT14 ACSL1 NPHP1 RASD1 DNAH1 MED20 TRIP11 MYCT1 MTERF1 TRIM38 STK36 WWTR1 KIF20B CLDN12 PSMA4 KIAA1328 CASP8 COX15 PRH1 SH2D3C CLEC2D MPZL2 SNX16 EXOC1 XRCC4 SLCO2A1 DUSP1 CENPC PUS10 TBC1D32 H4C11 DNAAF3 SLC26A4 SAMD9 EXOSC1 AMT TTF1 PLAT SPOCK2 PRIM1 PDIK1L RAD17 ZSWIM5 RGMB TBC1D2B FAM110A CCDC157 MAMLD1 ZNF85 JAG2 ZNF384 DNAJC24 ITGB4 ZNF454 P4HA3 ZNF726 FZD4 CD36 PRKAB2 PRRT3 RNF112 CRTAC1 ACAP2 PLEKHM3 CAMKMT KCNN2 RTL8C DNAL1 PAN2 LRRIQ1 GPR85 ADAMTSL3 TRIM23 RASA2 TBC1D25 CCNB1IP1 NAIP CENPE PCDHB10 HPS4 ZBED5 MATK RESF1 BCL9 PIERCE2 TMEM116 SPTBN1 DBT SV2B HLA-DRB1 C2CD5 VIP MMP14 ZNF197 MAP2 TIGD2 USP53 CCDC88C ALPK3 ZNF519 ZNF14 SPATA24 SLC29A1 CRACDL IRAK1BP1 MIS18A CHM MTMR4 TOPBP1 LMLN TRIM58 RCAN3 THNSL1 MRFAP1 ZNF329 MGLL CFAP44 ITGA2 EID2B COL11A2 FMNL3 RGS7BP KANK2 UBOX5 ZNF92 NEK3 DHFR2 ZNF234 IRF2 EMP3 FAM220A S100P ZNF782 TAF3 MAF LNX1 COLEC11 FITM2 FRMD6 PMS1 FIBIN BKGD RTL6 FZD9 MISFA DNASE1L1 TRMT9B ZFP37 NRXN3 STN1 UBN2 HLA-DMB SLC25A1 TRIM56 UBR7 VASH1 ZC3H6 FNTB SNAI1 HOXA4 AAR2 ZNF785 FILIP1 CCDC144A MZF1 CHML F2RL3 PJA2 NCAPD3 TSC2 WDR89 DNALI1 AHNAK2 FKBP14 POSTN ZNF500 FBXO25 CD58 POC5 PAQR8 FUT8 CDC7 DENND3 ID1 CRYZ TAMM41 ZNF502 PCDHB3 ZSCAN9 MED18 ZBTB7C GIN1 ALKBH8 MSH2 GPHN TPPP3 RAMP2 ENDOD1 SLC25A35 HILPDA LTB BTBD8 ZNF845 NIPAL3 NSDHL BCL6B LTO1 MORN4 ZNF587B LIPT1 AKAP11 LRRC40 CPAMD8 TRMT1L GPAM RND3 ZNF660 NEK5 BFSP1 MTR DNASE1 PLVAP FITM1 ZNF625 ZNF563 DHH SLC9A8 ZRANB3 ENPP4 GPR146 PCBD2 CHMP4C MMP2 ZNF665 UQCRB ADA2 RPL28 H1-4 SDAD1 ZNF75A HLA-G VPS52 SLC6A6 UNC5B HOMEZ ARL17A ARMC1 AKR1C1 SPTLC3 NAIF1 TCF19 IL33 SHPRH DENND2C IDH1 ZFHX3 WDR37 SMC3 BLTP3A SYNM CCDC186 ZNF616 CCP110 ZNF606 TRIL APPL1 PAPOLB PDPN DELE1 GPR22 FRMD4B GUCA2A ZNF793 SCHIP1 TSPAN13 FBXL4 RPL37A CENPK GOLGA6L9 PMEPA1 AMPD3 LRRC37A3 SCAI KLC4 RADIL KCTD6 HYCC2 MYO6 ARMC9 TMED8 ZNF583 STK33 NUDT6 ZNF747 RASGRF2 PIK3AP1 RPS16 ZNF33A MIB1 P3H2 PREP TPT1 OXGR1 ACSL4 RALA CHST8 DNASE1L3 PRTFDC1 L1CAM LARP7 TMEM204 ETAA1 ZNF691 NQO1 VPS25 AIMP1 SAMD12 ZNF592 SPRY1 RABL2A SYP CH25H ACKR2 SYNE2 NBEAL1 HMOX2 CMKLR1 LAPTM5 RHOC ACAA2 FASTKD1 ZNF34 SLC25A27 MED11 MIS12 SPARC CAPRIN2 TMEM233 RMND1 SLC2A3 TMEM184C SPINT2 LMBRD2 LRRC69 TTLL7 FAM50B PPIH BARD1 BOLA2B JAM3 MTMR10 ZBTB39 VPS33B SFR1 PTGIS TMEM186 CEP97 ZFP36 MEIS2 PRMT9 TMEM160 TMEM60 ITGA6 SYCP2 CCDC7 RAP1GAP2 DET1 PTCD2 TLR3 PODXL PEX26 FGF7 ZNF561 MAP3K7CL UGGT2 NGEF MLLT3 ZNF850 TAC3 CCL21 PLPP2 PAX8 INTU TMT1A POLR3B TMEM106B PHF6 POLA1 ARL4A ZNF480 MEF2A ALDH1B1 MIEF1 SLF1 ZNF268 POMZP3 ZNF772 ZNF90 MAP10 ST8SIA6 FRS3 MAP2K6 PLPP3 ANO6 PREPL EXOC3L1 GIMAP2 MT-ND2 USP45 GK5 BMAL1 ZFP30 MOCS1 FGF13 NTHL1 CAMK1D CCDC80 HOXD1 UQCRHL HTR2B ARHGAP6 SLC43A1 POLR2B ADRB2 ZNF891 VWA8 LYRM2 DNAJC27 MAPK7 SMPDL3A ZNF644 METTL14 ZBTB45 XYLB TOM1L2 GCC2 TXNDC16 NLRC3 DHX57 TBCE MINDY4 NPHP4 LYPD5 NACA2 LAMA4 NHSL2 FAM171A1 WASHC4 STARD5 ATG4C DOP1B C17orf67 GPALPP1 P2RY2 HLA-DPA1 CPNE3 NECAP1 BCDIN3D APBB3 NIBAN1 RCAN2 SMIM30 C9orf85 ZNF77 CDCA4 LRIG1 ZNF613 DTD2 FAM217B INPP5D ZNF230 CCDC71 GOT2 ZMYM1 VPS45 APLP1 URB1 LPXN PLEKHG3 TRAM1L1 MON1A CCL28 ZNF439 ATM AP4S1 GIMAP4 LYST UBE3D FAM124B FAM114A2 SLC44A2 ADCK1 USP51 DBF4B BCAP29 TSEN2 GNG11 INPP5B RBAK-RBAKDN DUS2 SLC46A3 JUNB DHX29 TMEM35A DSTN CALHM2 CILK1 CDKL1 ACP6 SFRP1 ERMP1 MBP SARM1 CCDC150 NUDT12 CEACAM7 ZNF44 XPO4 ITSN2 PDS5B COL6A3 PDE1C CEP68 FGF18 ETFDH ALPL NPR2 ZNF569 PRKG1 DYNLT5 OAT TXNIP KNOP1 IGSF3 ZNF582 CCDC68 MED27 N4BP2L2 STAT6 FAM216A LRRCC1 FKTN ZNF783 GOLGA6L10 TENM3 SCGB2A2 JPH4 LYSMD4 ARHGEF3 DLG2 ZNF135 RPS21 ITPRIPL1 PLK2 LRRC8D ACTR6 PRUNE1 SQLE TTC14 TMCO6 GTF3C2 MRFAP1L1 TRMT13 ZNF212 SACM1L MYO1D DUSP19 PPP1R3E ZNHIT2 FBF1 PGD NES CARD6 USP54 SPRYD3 TFDP2 NIPAL2 NUP37 SAXO6 C1QB ZNF880 ATP6V1E1 UGGT1 EPM2AIP1 CARF RBM41 INPP4A HOXA6 WDPCP PPIL3 TRAF3IP2 IFT22 TMEM18 CACNA1C ARHGAP32 MAP3K1 SFXN1 HSPB7 TIE1 SLC47A1 TNK2 CYB5R5 UBR1 WDR7 FGD6 WNT9B SANBR CLHC1 RNF115 MR1 EXT1 ARV1 TXNRD2 RUNX1T1 NMNAT2 SMIM8 DCUN1D2 RECK GAS6 ZNF410 NUP43 HLA-DQB1 QNG1 MPZL3 RPP25L PIGM ZDHHC13 TM4SF18 SCGN TIAM2 ELOVL6 ESF1 ARRDC2 HLA-DRA LRP12 ANKH CBR4 FYCO1 THAP6 MCM9 MGP ZNF292 WDR36 AQP1 RAB4B ITGA10 PCDH12 SLC60A2 BLTP3B IFI44L HES2 LEF1 PTPRB AMMECR1 ZNF101 CNN2 MRPL13 MCM8 PDE7B DRC9 CAVIN3 KIAA0586 RBM12B ZNF627 PPP1R8 LIN54 SLC35A5 RNASE1 NCAPD2 MLH3 OLFML1 KLHDC1 ZNF573 NAP1L1 LINS1 SLC8A1 ZBTB26 CRYBG1 RAB11FIP2 ARHGAP8 EFR3A DNAJA3 HIF3A FKBPL ATF3 GIMAP1 CKAP5 TLR1 TSKU HIRIP3 BBS4 GSTT2B ZC3H13 POLK KIZ GVQW3 STXBP2 NDUFV3 PGM2L1 CLPB MT-ND6 ZNF555 ARL17B APBA2 DSN1 SLC68A1 EML2 CFAP251 DNAI4 SLC9A9 PLAGL1 TET1 RLN2 FAM161A GTF2H2 COL23A1 BCLAF1 POP1 ACKR5 PIK3R4 SYT11 SOCS7 TFB1M CCDC121 PNPO CDC14A PCDHB14 GPATCH1 ZNF83 DNAJC15 RPRD2 ALG2 UFSP2 IRAG1 ANKHD1-EIF4EBP3 SEMA7A TIMM21 ZNF107 ZNF8 TXNRD3 CTC1 ATP13A2 BMP6 ADIRF ZFYVE9 MMP28 CDIN1 PTPRR ARHGEF15
Column: 41467_2025_64981_MOESM3_ESM.xlsx-upregulated-Unnamed_6

Genes (1658): AVPI1 FBXO8 MICA SH2D3C FZD10 TMEM106B RNF111 SUOX PMS1 F11R POMZP3 SANBR PARP8 CCDC88C PIK3IP1 SIKE1 MGP SLC47A1 ZNF519 C1orf159 AGL ADAMTS7 CERT1 MCTS1 MTFR1 TRANK1 CHST15 PEX1 LACTB2 IGFBP7 SERF1A RWDD2A C19orf18 DDX43 TCEANC DUS2 LCORL ZNF85 TBC1D16 MBP INAFM1 AKAP10 MTSS1 PCGF2 URB1 SLX4IP LRIG2 EEF2K TMEM164 RNASE1 NIPAL3 STX17 MMS22L STARD13 ZNF606 MCM9 TPRKB PHF13 PET100 COL23A1 TBC1D8B DPCD RADIL C1GALT1 RAB11FIP1 ZNF213 TMEM161B PCDHB10 ACP6 METTL14 LTB GIMAP1 ZNF90 ZNF420 IRAK4 RBX1 MAPK8IP1 INPP4B IFT80 ABRAXAS2 REEP1 ZNG1E ATP5MC3 HSPA12B SYN2 ECD ZNF605 UQCC6 RSBN1L RLN2 LMBR1 GJC3 ZNF823 POC1B CBX1 GBP2 ZNF449 EEFSEC DFFA ADA2 ETAA1 SLC39A10 CIAPIN1 SDCCAG8 ANKMY1 EEF2KMT CARD16 DNAJA3 GIN1 SIGMAR1 TUBGCP5 RHOB TACC3 NPHP4 PSMB4 CCDC150 UTRN TXNDC16 RTN4IP1 GTF2H2C ZNF92 TBCEL ZNF678 PDCL OSGEPL1 CDCA4 EVA1A DBF4B DIS3L2 ODAD3 RBIS PLPP2 COL5A2 PNPLA4 PDZD4 PMS2 NBPF1 NUAK1 SCARA3 AIDA AJUBA TRIM38 TRIP11 STAG3 PLD1 DERL3 SLC40A1 ZNF891 EVI5 ZNF483 COX6C PREP CCDC102B DMAC1 RESF1 SEC22A ATG4C CDON XRN1 KMT5C LSM4 PRKAA2 HSD17B10 HOXA7 SRBD1 CD37 GCDH EPM2AIP1 TIE1 FBF1 NUDT18 TFF1 ZNF710 RFX3 ZNF484 NRG3 BACH2 TFF3 FHIP2A RAMP2 ELMOD2 GOT2 FLRT3 CEACAM7 CCDC180 MARVELD1 FITM1 MTR ZMYM1 FMO5 ALPL BBOF1 FANCM SYNE2 L2HGDH IGFBP5 PTPN3 TXNRD2 SERINC2 SNTG2 EFNA4 DOK4 GPSM2 SV2B TTYH3 LIG4 GINS3 VAMP8 GLO1 MCU ELP3 CMC1 NDUFA7 HOXA4 ZNF431 HOXA9 PPIP5K2 ST3GAL6 HEATR5A SMAD9 HNMT ZNF799 TRIP4 CARD6 CBX2 MBD5 RHBDD1 TMOD2 FOS ATP5PD PRIM1 NPR2 TMC8 DCAF7 WLS SLC9A9 EPHB1 WNT2 GPHN CDK1 GMDS KCTD2 TUBB2B DNAAF4 ARHGEF15 KIZ SOX13 NHSL2 GEMIN7 MNAT1 PMEPA1 AP3S2 OLFML2A MORN4 ZNF133 HECW2 FZD1 CCDC25 SNRPD2 PTP4A3 NID1 ITGA1 BTG2 C1QTNF2 ACP2 ARHGEF3 SLC6A6 MTX3 SMC6 BCLAF1 ARRB1 SETDB1 DENND2C RIMS1 KLC4 CAVIN3 PIGP CDKN2AIP CASP2 MMRN1 CCDC144A FAM217B DYNC2I2 TMEM143 PALMD DNAJC15 HOXB2 PRSS27 TXNDC5 SNAP29 UQCRHL ABCC10 G6PC3 CAT BMPR2 PKIA SLC2A3 TIRAP ATP2A3 STYX ARL17B ZBED11 ZNF34 RUSF1 DPH6 ARHGAP6 A2M MAGEH1 SPOCK2 ESS2 PSMA4 GPT2 ZNF675 RCSD1 COL6A3 MVP STXBP4 ST6GALNAC4 FGF7 ATP6AP1 LRRC70 SYT11 PKP1 AGRN RABAC1 BCL7A CDH23 EZH1 ENDOD1 MAP1LC3B2 PFN2 TMEM204 TRAPPC6A SIMC1 MT1F ZNF518A TSPAN2 BRCA1 IFITM3 DYNLT5 EEF1AKMT1 TTI1 LYSMD4 MOCS1 SCRN3 DUSP1 RELCH RABGGTB CHIC1 MAP4K2 CHCHD5 DEMA1 ELAPOR2 TMEM179B ASS1 MYL12B ZYG11B L3MBTL3 ZNF441 ODF2L HOXB3 OBI1 ADAMTS18 HADH KRAS TRAM1L1 NCAPD2 BAG4 ZNF141 PTPRS PPIL3 CHRNE ZNF626 PRKAB1 HILPDA ZNF827 ARHGAP29 PDE7B GUK1 TYW1B CCNH EFCAB11 IPCEF1 ZNF107 ZNF597 UHMK1 ALDH5A1 HSPB7 KIF2A HS2ST1 FIP1L1 PRUNE1 CCDC184 PIN4 NAP1L5 JHY APOL3 ZSCAN25 C11orf24 RMI1 SFR1 CARF GPAM ZMYM2 MAT2B LRRTM2 LTBP4 SMC3 SKIC2 CYTL1 SULF1 TBCK SPRY3 CLDN11 RPL36A JPH4 OGFOD2 CDPF1 ZSCAN26 GSG1L CEP295 EPB41 CGNL1 SCGB2A2 NAIF1 ARMC1 PIGM TRAPPC2L ZNF445 METTL17 GOLGA6L10 TIMP1 PTPRB DECR2 ADGRA1 BRF1 POP7 SYNRG LOX A1BG RNF122 ENPP4 DDIT4 TMEM62 KBTBD3 ZDHHC12 CHD9 NRL GPATCH1 HRH1 PALB2 YIF1B HTR2B GALNT10 ZNF331 TIGD2 DDX50 NLRC3 GSTA4 DGKA SRRM3 ACKR4 C20orf204 RFC4 TUBB FN1 RNF123 NICOL1 GTSF1 IRAK1BP1 C1orf50 CCDC71 LTN1 RUFY2 SYNE1 LAPTM5 PLAC9 DUSP10 ARB2A MSMO1 ZNF223 SASS6 LURAP1 UBA52 KLHDC1 DNASE1 N4BP2L2 NAP1L3 SLC44A2 RUNX1T1 TCHP NOVA2 VCAN FN3KRP HLA-DMA JCAD DIS3 DYNLRB2 LRRC34 NIBAN1 PRORP SERPING1 TMEM140 BARD1 TRIM66 FRY C2CD4D VMAC FBLN7 FGFBP3 RPS16 WNT9A MFAP2 GTPBP10 ITGA2 UPRT EID2B ORC4 RNFT2 RPLP2 NSD1 ZNF521 DRG2 SLC2A13 PODXL SLC29A1 CFAP46 EGFL7 TACR2 GRHPR ALG10 DMTF1 CREB1 SPDL1 OXR1 MRPL2 COG1 PREPL MBNL1 PUS7L GPR146 PIERCE2 RECK IFI6 KNOP1 QTMAN NDUFA12 CCP110 PGM2L1 LNX2 AP4M1 KCND3 VARS2 C19orf47 APBA2 CD320 PTGDS HOXB7 COX8A TUT4 ZC3H8 HOXD4 SHROOM4 HCLS1 CEP41 ZNF541 ZNF718 SAMD9 WWTR1 MTHFD1 ISG15 MTMR4 SPAAR SERTAD3 ZNF500 CETN3 SGCD PPCS MIPOL1 HLA-DPA1 JAG2 ATAD5 NME5 BET1 SLC60A1 ANAPC11 ZSCAN29 OBSCN TBX19 NES ZNF384 MAP3K4 ITM2A SBSPON GSTT2B ALG3 LXN LSMEM1 ETV2 SCHIP1 FLT3LG DBNDD1 B3GNT7 RBM41 RPL23A POGLUT2 NDUFA8 CEP44 CBFA2T3 S100P CCDC51 FBXO36 GRPEL2 FMNL3 SEC14L2 ARL4A KCNK6 TMEM160 IFIT2 POLH SYCP2 DSTN ZNF480 FAM110D THAP8 PAFAH1B3 HMGN5 ACKR2 RPSA ERCC2 NUDT2 PDS5B CLPX ITGB3BP DZIP1 POF1B CRADD MYO5A SULT1C4 PCLO TTLL7 ALKBH8 PIGK CYP39A1 IL7 LIMD1 IFITM2 JADE2 HID1 SLF1 CDK5 TBCE BICD1 MAST2 RASGRF2 NIPSNAP1 SENP7 PPIH LDOC1 SLPI DDX11 NSUN3 CCL21 ZNF69 VIP BNC2 FAM220A COX5B RBM43 SDC2 FRMD4B SRGAP3 RHOC TNIK VIPAS39 CDKN1B QRSL1 ANKMY2 TNK2 BAZ2B ACSS1 RPUSD3 IFI44L NR4A2 SWI5 ZNF442 ZNF627 ITGA9 TPD52L1 FHL1 ZMIZ1 TNS1 PHF3 TMEM117 MORN2 DHH MCCC2 MCM8 XRRA1 SPRY1 CLSTN2 LIMS1 SCAMP2 TMEM97 RCAN3 SULT1C2 MPPE1 GIMAP4 TET1 HS3ST1 ZNF136 FGR VMP1 UGGT1 CCL3 ZNF407 MTUS1 SFXN1 HLA-DRA MCEE COQ3 GREM1 ZNF101 ZNF883 R3HDM1 CCDC7 ATP5MK TAC3 BRD8 CLU JAZF1 DNASE1L1 ZWINT TSC2 PAQR8 ATP13A2 NTHL1 FKTN ZSWIM5 C1orf53 NAA80 NFU1 SAP130 RELL2 CEACAM21 ZNF708 JAM3 GNG11 ZBTB38 ATP7A CEP68 IMMT KAT14 RBPMS2 PLCB1 GFI1B DLGAP4 ZDBF2 NBEAL1 AKR1C3 TMSB15B CNEP1R1 RPL38 SNRPC MTIF3 GLOD4 AIMP2 ASCC3 PYCR2 GOLGA7 SFMBT2 TEN1 GPER1 COX7C SH3RF1 ZNF180 PGAP4 CYYR1 SUFU LTC4S ESD UQCRB BCL6 CXCL11 DPH5 ALCAM NACA2 H2AC20 DHX57 ZNF844 HEATR5B KIF3A SAMD12 SLC12A6 USP45 ZNF761 TRMT2B EXOSC5 ADPRM ATR VIRMA NDUFB3 ABHD6 CCDC121 MGMT IFFO1 FAM168A KLHL24 HCFC2 MRPL51 TMTC3 GTF2F2 MRPL33 PPP1R10 ZNHIT1 KCNN2 CPNE3 VPS25 PIGC PCDHB3 LCA5 CEP162 TPO CKAP5 ZNF676 MIGA1 KNSTRN NDRG4 ATP5F1C DGKQ MXRA8 TCAF1 DNAAF11 STPG1 TRMT1L NRDE2 SKA2 HERC6 ZNF292 GJA4 SPA17 ZNF43 GTF2E1 MRPL42 CDKN2B B3GAT2 CASP10 CDH11 RPL28 FMO4 ZC3H6 MSRB3 RAB3C NQO1 SP110 MSI2 ZBTB41 TMEM234 GALNT13 MSMP VPS33A NCBP1 SLC24A1 CNKSR1 SNAPC4 NANOS3 YAE1 ZNF780A HIBADH DOP1B MROH1 ANKRD26 RAMP3 PEMT PPP1R14A SMAD1 HOXA5 CALCRL DBT OCIAD2 TDRKH METTL4 CA5B ANXA2R PCMTD1 RASA2 ANKRD13B NOD2 KIF20B ARHGEF28 TTN COX20 XRCC4 MIA3 DIRAS3 ARRB2 ACOT8 ATOSA DOCK10 ZBED5 COX16 BIK EXTL2 THEM5 DOCK5 GNG7 PCYOX1L KCNN3 TRAF3IP2 TAF9B SMCO3 GABRE NRGN TMEM255B PTGIS KIF26B TBC1D31 CRIP2 ZFHX3 SMARCE1 CCL28 HYAL1 CHURC1 PPP1R3D PRAF2 C5orf22 ZNF530 HPS4 TANC2 POLK WDFY2 ACTR6 HEPN1 ZNF573 OAS1 KIAA1671 PAFAH2 RITA1 STMN3 CETN2 ADIRF CASP8AP2 RTL8C NAP1L1 GSTM3 PCDHB14 RASAL3 TNS2 ARAP3 ZNF362 CWC22 AMMECR1 GCC2 PCBD2 CSRP1 ADAMTSL3 CAPRIN2 PLPP6 ERC2 ARHGEF12 CISH DOCK6 INPP5D CHLSN TMEM35A ABO HTRA1 DUSP7 CHST3 SGSM1 APOC1 HPSE ELK3 ORC2 RSAD2 ASXL3 USP28 FAM222B DENND4C PCDHB15 TIMM9 ARMC7 SCAI ZNF665 ZNF354C FAM227B KLHL28 IGIP CDC50B HIP1 ZNF184 SNAPC3 GIMAP6 RNF112 TMEM45A HLA-DRB1 CPLANE1 DDX23 MMP28 C17orf67 DECR1 POLR3C ZNF684 NVL IFI16 CNTNAP3 GTF2H5 TSKU MACROD2 GAB3 IFT74 ABCD3 IDE ZC4H2 ZNF616 STK33 RPL27A CCDC191 C1QTNF3 CHMP4C DFFB RPL27 CEP57L1 CEP192 SMUG1 FHL3 STN1 ZNF726 MTCL2 CYB5B E4F1 AHNAK2 TEK EFR3A BGN PANK4 HARS2 GAS6 SCAMP5 KLF12 TMEM260 KISS1 PEX7 PROS1 UQCRQ ALDH18A1 NUP37 ZNF660 ABI3BP FGF13 ZNF808 FAM120B ZNF510 GPR22 ZNF638 OXLD1 PRR19 SGIP1 LNX1 TFB1M PPIC ZNF283 CHMP1B GDF15 NTN4 LDHB DLG2 HELB AVPR2 ZDHHC17 CDR2L CPSF2 FBXL4 LRP2BP ATP8B2 RAD50 TRAPPC8 HIF1AN LMBRD2 PARVB TSC22D3 MRE11 ZNF93 GRAP PLCB4 STAT6 NIT1 BBS10 STMP1 EFEMP1 ATP6V1A TMEM170B SMARCAL1 CYP2U1 NFYA SIN3B GM2A MIS18BP1 DHX29 KLHL7 RNF152 ROBO1 TIGD1 PLCL2 BRD3OS ITGA10 TXNIP RNF144A CYB5R3 PAPOLG ALKBH4 NDUFA1 ARMC9 TUBGCP2 PAIP2B CH25H SLF2 ZNF439 ERCC4 GBGT1 GBP4 NUDT12 ETFDH APOBEC3F TGM2 PDE9A ARHGAP18 RGS14 MTERF1 P3H2 TSPO SLC7A7 ZDHHC15 APCDD1 RNF208 MYCT1 OR5H14 MICAL1 NDUFS1 ELOVL1 CAMK1D RNF214 INTU FAM124B PRH1 ATPSCKMT RPL22 FITM2 MINDY3 CCDC141 TTC23 PHACTR4 SLC68A1 FER AXIN2 OOEP KIAA0753 F5 NUDT6 IGF1 MORC3 C9orf85 CDC40 TRMT9B ZNF398 FAM177A1 THSD1 WNT9B NAA10 ITGB4 ENG BOLA1 ART4 ANOS1 POLA1 RNMT HECTD4 CACNA2D1 NAA38 CLHC1 OXNAD1 RPA1 ACSF3 ADCK5 ABHD11 ACAP2 ORMDL2 ABI3 PIGN SHLD1 UGGT2 ST8SIA6 MMAA DDX39B COL8A1 SUGP1 NEK3 PTGS1 SMCHD1 UBLCP1 ELN MTHFSD ARSG SPIN3 PLA2R1 MYH10 CNTNAP3B IFT38 MT1M DOP1A RNF144B ZNF596 SPC24 MAPK14 PRR3 GPX7 TRPV2 LIN9 TLR3 EGR1 CCSER2 SNAI1 KIAA0586 ZNF346 ARHGAP4 RBM18 PRRC1 ACE ITGA3 PLEKHG3 FUT1 SMARCAD1 MT-ND4L IFI27 ARL15 LAMTOR2 NR2F2 RRM1 ITGA6 VPS28 ENTPD1 ATP10A GHR MPHOSPH9 KLRD1 PHC3 EFNA5 COX6B1 ATM OSBPL8 CINP POSTN FAN1 BTBD8 SIDT2 MPV17L2 ZFP14 MESP1 GCNT1 CLEC14A CCDC30 TMEM236 NCAPH SDCBP2 WASF3 HDAC4 GTF2H2 TM4SF18 TNK1 ERV3-1 H4C11 ORC3 RPS21 GPR137C LRRIQ3 TSPAN13 HPS5 ZNG1F RNASEH2C FAM229B SLFN12 MOSPD2 ZFP36 PSME3IP1 ANGPTL2 MOCS2 ZFP30 FAR2 LFNG FAM86B1 SHROOM2 SLC25A30 PRDM10 RTKN MR1 TRDMT1 SLC26A4 MTG2 TOP6BL ZNF280D C1GALT1C1 MED18 OLFML1 EIF5AL1 MAP2K6 CCDC186 ESAM ZC2HC1A RPL22L1 FKBP1B ZNF347 PHIP FAM234A EML2 ATG10 IFIT1 LMBRD1 GIMAP2 IRF2 PRTFDC1 HMGB3 RTL8B ZNF429 KRT222 ZNF608 SCG3 ZNF792 ZC3H13 NR4A1 MMP2 ACOT13 CPAP HEPH IGFBP4 CNOT10 RCBTB2 FAM162A QSER1 RARS1 EMP3 TAB1 ORC5 SCGB3A1 EXOSC7 HLCS SLCO2A1 CRIP1 FLYWCH2 UBA6 PPIA BLMH TRAPPC11 NAIP TUBGCP3 SLC16A5 HLA-G BFSP1 ABITRAM MPV17L CA11 THEM6 EID1 FGFR3 BCO2 POLR2G DMTN NUDT14 PDLIM7 PACS1 UBN2 PDHB RWDD2B FTO PLS3 ARL17A BBS2 CDH13 SHPRH RBP7 ATG14 POLB AASDH UBR1 ENOSF1 AARS2 DENND1A RMND1 ZRANB3 RFC1 MRPL12 SEPSECS C1QTNF6 CD151 GUF1 PPA2 EOLA1 RFX7 MRPL20 CFAP92 FKBP1C LYPD5 TECR HOXA6 VWA8 MLPH FBN1 NDUFB4 PIGS DNAJC27 KDR TIMM21 DDO NNAT ZNF460 FXYD1 LIAS F3 ZHX3 FKBPL HMOX2 RALA LEF1 SCN1B CYB5R5 IGSF3 GSE1 RAB30 MLKL ATXN7L1 NDUFS3 C15orf61 GBP1 FAAP100 ALS2 MAPK7 GIMAP8 ZNF880 MT1X EHD2 ICAM2 GCAT RUVBL2 ZSCAN4 HSD17B12 STAU2 ADAM15 IFI44 MTM1 MAF DYNC2H1 NCOR2 NDUFB6 RNF13 RARRES1 ACSL1 SECISBP2L MARF1 CAVIN2 HAUS6 GBP3 SEC11C FCSK CC2D2A NAT1 SMS GEMIN6 DELE1 NAXE ZNF563 PROM1 CENPC FAM135A NPTXR DBP KCTD17 CCDC68 MOV10L1 NIPSNAP3A CD34 TMCC1 LIMD2 SFRP1 SLC41A3 TPT1 TENM3 SMDT1 AMBRA1 NAA40 ZNF501 PYGB AAR2 ATP6V1E1 GIMAP7 ALDH1A1 ZNF747 GPATCH11 HSPG2 GVQW3 CPNE5 CMKLR1 RUMY3 ALDH2 CCDC34 ZNF343 SKIDA1 CRHBP RBM12B ABHD4 SNX16 PRR12 CD109 NDUFC1 ZNF559 UBE3D COQ2 ZNF30 FAXDC2 COLEC11 ARSK SMIM30 LNPEP S100A4 SYNJ2BP DNAJC24 OPN3 CLEC2D PLCD4 RTP4 FKBP15 WDFY1 SDAD1 RHNO1 TMT1A ZER1 LRSAM1 DUSP19 DENND11 DNASE1L3 ATXN7L3B CHST12 RGL3 RPP25L ANP32A SRPRA CEP97 THAP10 MMP14 ETV1 MT-ND6 L3HYPDH SH3BP5L TCIM TBC1D10A HLA-DQB1 HSPB1 LRRC1 TOR3A HCFC1R1 CENPE GTF3C2 CRTAC1 COXFA4 C6orf47 OAZ3 NSMCE1 DNAH1 VPS45 PCLAF RAB11A JMJD1C FSIP1 PCDH12 SH3GL1 VANGL1 C1QTNF4 ANXA3 CALHM2 DEDD2 ANKRD36B FXYD5 APOLD1 ZNF175 LRRC69 MED11 BBS4 MFAP4 MEF2A PDPN HELQ KRT27 MOSPD1 SLC27A5 ZNF287 SLC25A23 VCF2 ENC1 NDUFV3 PSPH HSD17B7 MRAS FAM50B SKIC3 RPAP2 SSTR2 FNBP1L ADAMTSL1 LMLN MPZL3 POU5F2 NUP133 F2RL3 TFAP4 ARHGDIB PPP1R12B UACA POT1 NBAS VPS33B GDF3 MTAP GLA MYH7B RAB31 LPAR6 ADAMTS6 DCUN1D2 FAM174B PDCD6IP RAB3GAP2 VPS13A LIPC ZNF200 PRKG1 ALG12 VOPP1 ZC2HC1C ANO6 ALPK3 VKORC1L1 IFIH1 CMPK2 HOXA3 ZNF415 TRIM73 TNXB PIBF1 RASSF7 HSDL2 MAGED1 PARG TCTN3 C4orf33 AQP1 PFKM FHL2 GGACT GRAPL ENKUR
Column: 41467_2025_64981_MOESM3_ESM.xlsx-upregulated-Unnamed_12; 41467_2025_64981_MOESM3_ESM.xlsx-upregulated-Unnamed_18; 41467_2025_64981_MOESM3_ESM.xlsx-upregulated-Unnamed_24; 41467_2025_64981_MOESM3_ESM.xlsx-upregulated-Unnamed_30; 41467_2025_64981_MOESM3_ESM.xlsx-upregulated-Unnamed_36; and 7 more

Paper: PMC12623973 (part 1 of 4)
